Paper: PMC9365348
Gene lists read by software from the paper's tables and supplementary files (Rummagene). Names were converted to human gene symbols, whatever the organism studied; row order is not kept.

Column: ccr-21-0344_supplementary_data_supps3.xlsx-Sheet1-Unnamed_1
Caption: Click here for additional data file
Genes (59): DEK KPNA2 NCBP2 SNRPA RPL34 LSM7 PRPF31 RFC4 CBX3 SRPK1 HNRNPC RRM1 UBA2 EIF1AX SNRPD1 U2AF1 RNPS1 SRSF7 CDK2 POLE3 NCBP1 SNRPA1 PPM1G STARD7 TCP1 H2AZ1 ERH SMARCC1 DHX15 EIF2S1 RANBP1 MCM2 CTPS1 TRIM28 CDK4 DUT UBE2L3 SNRPD3 CAD MAD2L1 PTGES3 MCM6 CDC45 MCM7 ABCE1 PSMC6 USP1 GNL3 TRA2B EIF4E HDAC2 CCT7 SET CCNA2 EIF4H APEX1 TARDBP TYMS MCM5

Column: ccr-21-0344_supplementary_data_supps3.xlsx-Sheet1-Unnamed_2
Caption: Click here for additional data file
Genes (78): TARBP2 RBM5 LUC7L XRCC5 NLE1 SFSWAP CPSF6 ZNHIT3 NCBP1 RPS15 CLNS1A ERAL1 SHQ1 POLR2D SNRNP200 LSM4 GEMIN5 NAF1 SMN2 LUC7L2 AGO2 DHX30 RPS19 STRAP KHDC4 PRPF19 DDX39B GEMIN4 ZRSR2 SF3B1 PWP2 CPSF7 USP39 SF3A2 SRSF1 SNRPD1 PSIP1 PPAN SNRPE SRPK2 SART1 BRIX1 CELF2 SRSF5 ZNHIT6 DICER1 MCTS1 GEMIN2 PRPF3 SNRPF PTGES3 YTHDC1 HSP90AA1 SRSF6 CELF5 PRPF31 SNRPD3 DDX23 SRPK1 LSM2 GCFC2 SRSF10 SRSF9 DHX29 NOP2 COIL CELF1 DDX20 SF1 SART3 TXNL4A SNRPG EIF4H LUC7L3 DHX9 EIF5 PRPF18 PRPF39

Column: ccr-21-0344_supplementary_data_supps3.xlsx-Sheet1-Unnamed_3
Caption: Click here for additional data file
Genes (47): SEMA3G PLA2G10 LGI1 ISL2 FGFR2 PAX2 S100B SEMA6A RTN4RL2 UNC5B ROBO3 NFIB VEGFA WNT7A EFNA3 EPHA1 WNT5A SEMA6B NRCAM SEMA3F FOLR1 SLITRK5 UNC5A SLITRK4 PLXNA3 ADGRB1 KIF5C PLP1 SEMA4G SLITRK3 PLXNB2 APOD RHOH SEMA6C C12orf57 SPG11 LGR6 EPHA7 SEMA4D GLI2 RELN NRXN1 PLXNB3 NTNG2 NEFH LLGL1 MAPK8IP3

Column: ccr-21-0344_supplementary_data_supps3.xlsx-Sheet1-Unnamed_4
Caption: Click here for additional data file
Genes (31): FGFR2 NFIB LLGL1 SLITRK4 PLXNB3 C12orf57 GLI2 SEMA6B SEMA4D LGR6 NRCAM EPHA7 PLA2G10 EFNA3 PAX2 NTNG2 SEMA4G SEMA3G RHOH KIF5C SLITRK3 ROBO3 EPHA1 SLITRK5 SEMA6A PLXNA3 RELN ISL2 VEGFA NRXN1 PLXNB2

Column: ccr-21-0344_supplementary_data_supps3.xlsx-Sheet1-Unnamed_5
Caption: Click here for additional data file
Genes (50): SEMA4D NRXN1 C12orf57 SEMA3G SPG11 TBCD WNT7A PLA2G10 EFNA3 LLGL1 NEFH SLITRK3 SHANK3 LGI1 ROBO3 ISL2 MEF2C PDZD7 ADGRB1 KIF5C NFIB FGFR2 RELN SLITRK5 SEMA6C VEGFA SEMA6A UNC5B ARC RHOH PLXNB2 S100B EPHA1 PLXNA3 WNT5A PAX2 NRCAM SEMA6B SLITRK4 SEMA3F NTNG2 EPHA7 SHANK1 LGR6 GLI2 PLS1 STRC PLXNB3 UNC5A SEMA4G

Column: ccr-21-0344_supplementary_data_supps3.xlsx-Sheet1-Unnamed_6
Caption: Click here for additional data file
Genes (58): SEMA6A GPM6A CNTNAP2 RHOH EPHA7 NRN1L ISL2 SEMA3G SPG11 RELN EFNA3 KIF5C PLXNB3 SEMA6B MDK WNT5A LGR6 LRRK2 SEMA3F LGI1 NTF4 MNX1 PLXNB2 NYAP1 SEMA6C SHANK1 GLI2 NRXN1 LLGL1 KLK8 VEGFA C12orf57 EPHA1 SH3GL2 SLITRK3 SEMA4G FGFR2 SLITRK5 SEMA4D BMP7 WNT7A SHANK3 NFIB PAX2 DCLK1 NLGN1 SLITRK4 NTNG2 ROBO3 NRCAM S100B ADGRB1 ARC PLXNA3 GAS7 UNC5A UNC5B PLA2G10

Column: ccr-21-0344_supplementary_data_supps3.xlsx-Sheet1-Unnamed_7
Caption: Click here for additional data file
Genes (87): EPHA1 NLGN1 LGI1 LRRK2 ADGRB1 NTNG2 LST1 SHANK1 PDZD7 C12orf57 RELN RTN4RL2 EFNA3 LLGL1 SEMA3F ROBO3 GPM6B ARC PLXNA3 PBX3 GLI2 EPHA7 S100B GPM6A KIF5C MEF2C BMP7 RHOH UNC5A CNTNAP2 WNT7A PLXNB2 LAMB1 NFIB NRN1L SEMA4D PICK1 NRXN1 APOE PLA2G10 LGI4 SH3GL2 SEMA6A PRDM12 TBCD SPG11 SLITRK5 BLOC1S4 SEMA4G MNX1 SLITRK4 PLS1 FOLR1 NYAP1 C3 NRCAM PAX2 ALK GAS7 SEMA6B VEGFA CDNF LGR6 MYOC PCARE NTF4 MAPK8IP3 FGFR2 SEMA6C APOD PLP1 DCLK1 PLXNB3 HS6ST1 STRC KLK8 UNC5B RORB ISL2 LYN RAB13 WNT5A SHANK3 SEMA3G NDNF SLITRK3 ADGRV1

Column: ccr-21-0344_supplementary_data_supps3.xlsx-Sheet1-Unnamed_8
Caption: Click here for additional data file
Genes (76): CNTNAP2 GAS7 EPHA1 SEMA6B LST1 SLITRK5 LGI1 NFIB GLI2 PLA2G10 DCLK1 BLOC1S4 GPM6B NTF4 ROBO3 MYOC GPM6A LAMB1 NRXN1 FGFR2 CDNF SLITRK4 WNT7A VEGFA NTNG2 MAPK8IP3 SLITRK3 RELN RAB13 SEMA6A PRDM12 SHANK3 PLXNA3 SH3GL2 UNC5A SPG11 KIF5C LLGL1 SEMA4G APOE NLGN1 RTN4RL2 LYN SEMA3F ADGRV1 PLS1 SEMA4D PLXNB3 EFNA3 WNT5A MNX1 ARC ISL2 RHOH PAX2 SHANK1 LGR6 C12orf57 APOD FOLR1 BMP7 S100B EPHA7 NYAP1 NRCAM UNC5B PLP1 PLXNB2 ADGRB1 PDZD7 SEMA3G KLK8 LRRK2 STRC SEMA6C NRN1L

Column: ccr-21-0344_supplementary_data_supps3.xlsx-Sheet1-Unnamed_9
Caption: Click here for additional data file
Genes (57): UNC5A GPM6A PLXNB3 NRXN1 SHANK1 SEMA6C ISL2 NTNG2 PLXNB2 LLGL1 KLK8 WNT7A ADGRB1 DCLK1 SEMA3G SH3GL2 RELN EFNA3 SEMA6A SEMA4D ARC SEMA3F SLITRK3 NRN1L NFIB ROBO3 LGR6 S100B VEGFA SLITRK5 MNX1 PLXNA3 PLA2G10 SEMA4G LGI1 EPHA1 GAS7 SLITRK4 SPG11 CNTNAP2 KIF5C C12orf57 EPHA7 FGFR2 WNT5A GLI2 NTF4 NYAP1 NRCAM PAX2 BMP7 SEMA6B SHANK3 LRRK2 NLGN1 UNC5B RHOH

Column: ccr-21-0344_supplementary_data_supps3.xlsx-Sheet1-Unnamed_10
Caption: Click here for additional data file
Genes (36): PSME3 PSMA4 PSMD2 PSMC6 PSMA3 PSME4 PSMD1 UBC SEL1L DERL2 EIF2S1 PSMD11 PSMB8 ABCB1 ABCG1 PSMB2 PSMC5 PSMC3 PSMA6 ABCF1 ABCD3 PSMA5 PSMD5 ABCB6 PSMB9 PSMB3 PSMD8 PSMD12 PSMC4 DERL3 PSMD13 PSMC1 PSMD6 ABCA5 PSME2 PSMB5

Column: ccr-21-0344_supplementary_data_supps3.xlsx-Sheet1-Unnamed_11
Caption: Click here for additional data file
Genes (23): SDHA NDUFS2 COX5A NDUFA10 UQCRHL NDUFB3 SDHC NDUFB5 COX5B COX7C COX6A1 NDUFS1 NDUFS4 NDUFS6 NDUFV1 NDUFB9 NDUFB8 COX4I1 NDUFA8 UQCRH NDUFAF1 SDHD CYC1

Column: ccr-21-0344_supplementary_data_supps3.xlsx-Sheet1-Unnamed_12
Caption: Click here for additional data file
Genes (40): ATP5F1B MTFR1 NDUFB3 NDUFS4 COX4I1 ACO2 NDUFA10 SDHB SDHA NIPSNAP2 NDUFS6 COX5A SURF1 NDUFS2 CYC1 OGDH COX15 NDUFV1 BLOC1S1 NDUFA12 UQCRH IDH3B SDHC NDUFB8 NDUFS1 IDH3A UQCRC1 SDHD IDH3G NDUFB5 COX7C NDUFB9 COX5B CHCHD10 SUCLG1 NDUFAF1 UQCRHL COX6A1 UQCRC2 NDUFA8

Column: ccr-21-0344_supplementary_data_supps3.xlsx-Sheet1-Unnamed_13; ccr-21-0344_supplementary_data_supps3.xlsx-Sheet1-Unnamed_16
Caption: Click here for additional data file
Genes (25): NDUFB5 NDUFS2 NDUFA8 COX4I1 SDHD NDUFS6 NDUFS4 NDUFAF1 COX7C NDUFB8 COX6A1 NDUFV1 NDUFB3 SDHC UQCRH COX5A COX15 COX5B NDUFA12 CYC1 NDUFS1 NDUFA10 UQCRHL NDUFB9 SDHA

Column: ccr-21-0344_supplementary_data_supps3.xlsx-Sheet1-Unnamed_14
Caption: Click here for additional data file
Genes (45): NDUFS6 LYRM7 NDUFS4 IDH3A NR4A3 UQCRC1 COX7C IDH3G NDUFAF1 CHCHD10 COX10 SDHD ATP5F1B SURF1 BLOC1S1 NDUFA12 NIPSNAP2 SUCLG1 ACO2 NDUFB8 NDUFA10 UQCRHL SDHB IDH3B COX4I1 COX5A COX15 UQCRC2 NDUFS1 NDUFS2 NDUFA8 COX5B COX6A1 NDUFB5 NDUFV1 COQ10B CYC1 MTFR1 PPARGC1A OGDH NDUFB9 UQCRH SDHC SDHA NDUFB3

Column: ccr-21-0344_supplementary_data_supps3.xlsx-Sheet1-Unnamed_15
Caption: Click here for additional data file
Genes (29): PPARGC1A COX5A DHRS2 SDHC CYC1 NDUFA10 UQCRH NDUFAF1 NDUFS6 NDUFB8 NDUFA8 COX5B SDHD NDUFB3 NDUFB9 NDUFV1 PDIA5 NDUFA12 SDHB COX6A1 NDUFS4 NDUFS2 COX7C SDHA NDUFS1 NDUFB5 COX4I1 COX15 UQCRHL

Column: ccr-21-0344_supplementary_data_supps3.xlsx-Sheet1-Unnamed_17
Caption: Click here for additional data file
Genes (29): ACO2 COA4 ATP5F1B ATP5MC1 HSCB CHCHD4 CHCHD7 OTC TOMM70 COX17 TIMM8A CHCHD10 CMC2 TIMM22 LDHD CHCHD2 HSPA9 TOMM6 MTX1 TIMM17B TOMM40 IDH3G TIMM50 TIMM10 HSPD1 NDUFB8 TOMM7 FXN CYC1

Column: ccr-21-0344_supplementary_data_supps3.xlsx-Sheet1-Unnamed_18
Caption: Click here for additional data file
Genes (31): COX5A NDUFS6 NDUFV1 COX7C COX5B CYC1 NDUFAF1 NIPSNAP2 SDHC UQCRHL ATP5F1B NDUFB3 UQCRH UQCRC2 NDUFA10 COX15 NDUFS1 SDHD UQCRC1 CHCHD10 SDHA NDUFS2 ATP5PF NDUFA8 COX4I1 NDUFB8 COX6A1 NDUFB9 NDUFA12 NDUFS4 NDUFB5

Column: ccr-21-0344_supplementary_data_supps3.xlsx-Sheet1-Unnamed_19
Caption: Click here for additional data file
Genes (27): CYC1 COX5B UQCRH NDUFS6 NDUFB9 SDHB COX5A SDHC PPARGC1A COX15 COX6A1 NDUFB3 NDUFS1 COX4I1 NDUFA12 NDUFB5 NDUFS4 SDHD NDUFA10 NDUFS2 NDUFV1 NDUFB8 SDHA NDUFA8 NDUFAF1 COX7C UQCRHL

Column: ccr-21-0344_supplementary_data_supps3.xlsx-Sheet1-Unnamed_20
Caption: Click here for additional data file
Genes (37): SDHB NDUFS6 SDHA NDUFS1 COX6A1 COX5A COQ10B SDHD NDUFA12 NDUFB9 SDHC NDUFB5 COX4I1 SURF1 NDUFB8 NDUFV1 NDUFAF5 UQCRC2 NDUFS4 NDUFA13 NDUFA10 NDUFB3 UQCRH NDUFAF2 COX6B1 ECSIT COX5B NDUFAF1 COX6C TMEM126B TIMMDC1 COX7C CYC1 SCO1 UQCRC1 NDUFS2 NDUFA8

Column: ccr-21-0344_supplementary_data_supps3.xlsx-Sheet1-Unnamed_21
Caption: Click here for additional data file
Genes (45): ATP5F1B COX5A NDUFS6 NDUFA13 NDUFB9 NDUFA10 TIMMDC1 UQCRC2 CYC1 UCP2 ATP5MC2 NDUFAF1 NDUFB8 SURF1 COX6A1 NDUFS4 SDHD NUBPL COX5B COX6B1 ECSIT NDUFAF2 ATP5PD NDUFV1 NDUFS1 ATP5MC1 UQCRC1 NDUFS2 SDHB NDUFAF5 COQ10B UQCRH COX7C NDUFA8 COX4I1 TMEM126B NDUFA12 ATP5PF SDHC NDUFB3 COX6C NDUFB5 ATP5MC3 SDHA SCO1

Column: ccr-21-0344_supplementary_data_supps3.xlsx-Sheet1-Unnamed_22
Caption: Click here for additional data file
Genes (125): RPL37A EIF3B IARS2 RPLP1 AURKAIP1 RPS16 MRPL1 APEH AIMP2 SEC11C DAP3 EIF3C RPS15A RPS25 RPS21 UBA52 MRPL4 MRPL43 RPS8 MRPL27 EIF3H WARS1 SEC61A1 QARS1 GFM2 TARS1 MRPL32 MRPL46 AARS1 EIF2B3 MRPS17 EIF3I OXA1L FARSB RPL26 MRPL24 RARS1 MRPL15 SSR2 MRPL34 SSR3 MARS1 MRPS18A RPS14 MRPS7 GARS1 EIF3K MRPS22 EIF4EBP1 RPS17 MRPS30 EIF3E HARS2 SPCS2 MRPL2 MTIF2 MRPL10 DDOST MRPL12 KARS1 MRPL13 MRRF MRPS15 TARS2 MRPL58 MRPS35 RPS3 NARS2 TUFM SARS2 GSPT1 EIF3A EIF2B1 MRPL20 DARS2 RPS23 MRPS24 RPLP0 MRPS21 SRPRB RPL4 RPL11 MRPS26 GFM1 MRPS28 SEC11A EIF4G1 RPL10L RPL31 MRPL21 RPN1 RPL36AL MTFMT RPL8 RPS27 MRPL44 MARS2 MRPS33 SPCS1 RPS7 RPL10 PABPC1 PARS2 EIF3J MRPL47 MRPS2 MRPS12 MRPS27 MRPL35 RPS27A MRPS11 RPL6 RPS18 MRPL41 SSR4 MRPL53 RPL26L1 RPL37 SSR1 KGD4 RPL30 MRPS18B ETF1 TRAM1 RPL22L1

Column: ccr-21-0344_supplementary_data_supps3.xlsx-Sheet1-Unnamed_23; ccr-21-0344_supplementary_data_supps3.xlsx-Sheet1-Unnamed_25
Caption: Click here for additional data file
Genes (69): RPL27A RPS9 RPS25 RPS6 RPL15 EIF4B RPL30 RPL17 RPL37A RPL41 RPL11 RPS8 RPL18 EIF4E RPL6 EIF3H RPS21 RPS15 RPL36AL RPL37 RPL31 RPS20 RPS18 RPS19 RPS4Y1 RPL32 RPS11 RPLP2 RPS28 RPL13A EIF4A2 RPL18A RPL12 RPL10L RPS3 RPS23 EIF3K EIF3G FAU RPL8 RPL36 RPS3A UBA52 EIF3E EIF3L EIF3F EIF3I RPS13 RPS16 RPL7 RPL38 RPL23 RPL27 RPS15A RPS5 EIF3C RPS10 RPL34 RPS29 RPL4 EIF3D RPL29 RPL28 RPL39L RPL22 RPL3 RPS14 RPL10A EIF3M

Column: ccr-21-0344_supplementary_data_supps3.xlsx-Sheet1-Unnamed_24
Caption: Click here for additional data file
Genes (66): EEF1A1 RPS17 RPL32 RPS8 RPL22 RPS3 RPL37 RPS14 RPS20 RPL27 RPL18 RPS6 RPS18 RPS25 UBA52 RPS3A RPL10A RPL18A RPS10 RPL34 RPS27 RPS5 RPS9 RPL11 RPL29 EEF2 RPS28 RPS4Y1 RPS15 RPL3 RPS29 RPL10L RPL38 RPS16 RPL5 RPL14 RPL37A RPS23 RPL31 RPL27A RPL36 FAU EEF1A2 EEF1G RPS13 RPSA RPL36AL RPS4X RPL30 RPS19 RPL6 RPLP2 RPL17 RPL4 RPL7 RPL23 RPL41 RPL28 RPL39L RPS21 RPL8 RPL12 RPL13A RPS15A RPS11 RPL15

Column: ccr-21-0344_supplementary_data_supps3.xlsx-Sheet1-Unnamed_26
Caption: Click here for additional data file
Genes (59): GSPT2 RPL38 RPLP2 RPS20 RPL17 RPL23 RPS19 RPL10A RPL22 RPL31 RPL11 RPS21 RPS16 RPS9 RPL7 RPS15A RPL30 RPL6 RPL32 RPS5 RPS11 RPL8 RPL37 TRMT112 RPS8 RPL18 RPS4Y1 RPS18 RPS13 RPL39L APEH RPL3 RPL27A RPL34 UBA52 RPS29 FAU RPL29 RPL36 RPL12 RPS3 RPS28 RPS10 RPS23 RPS25 RPL13A RPL18A RPL15 RPS15 RPS6 RPL27 RPL41 RPS3A RPL4 RPL10L RPL37A RPS14 RPL36AL RPL28

Column: ccr-21-0344_supplementary_data_supps3.xlsx-Sheet1-Unnamed_27
Caption: Click here for additional data file
Genes (70): RPL5 RPL13A FAU RPS14 EIF3C RPL6 RPL12 RPS4Y1 RPL31 EIF3H RPL4 RPL10L RPS4X RPL18 RPL36 RPL39L RPL18A RPS29 RPL28 RPL34 EIF3M RPL27 RPS19 RPL17 RPS8 RPS15 RPS9 RPL38 EIF3L RPS5 RPL37A RPL37 RPS15A EIF3E RPL7 RPS13 EIF3D RPS3 RPL11 RPS16 EIF3G RPL30 RPL36AL EIF3F EIF3K RPS3A RPL29 RPL15 RPL10A EIF3A RPL41 RPS17 RPS25 RPL32 RPL3 RPL23 RPL27A RPLP2 RPS20 RPL8 RPL22 RPS21 RPS6 UBA52 RPS28 RPS18 RPS23 EIF3I RPS11 RPS10

Column: ccr-21-0344_supplementary_data_supps3.xlsx-Sheet1-Unnamed_28; ccr-21-0344_supplementary_data_supps3.xlsx-Sheet1-Unnamed_29
Caption: Click here for additional data file
Genes (73): RPL4 RPS4Y1 RPL13A RPS3A RPL38 RPS10 RPL37 EIF3G RPL34 FAU RPL37A RPS11 UBA52 RPS20 RPL30 RPL27 RPL7 RPL8 RPL29 RPL23 RPLP2 RPL22 RPL11 RPL18A RPL6 RPS25 RPL17 RPL36 RPS18 RPL10A RPS19 RPS6 RPS15A RPL15 RPL28 RPL41 RPS21 EIF3I RPS28 RPL31 RPL10L RPS29 RPS4X RPS13 RPS14 RPL39L RPL36AL EIF3C EIF3H RPL3 EIF3E RPS17 EIF3M RPS15 EIF3F EIF4E EIF3K RPL27A RPL18 RPS5 EIF3D RPL32 RPS9 RPL5 RPS3 RPL12 EIF3A EIF4A2 EIF3L RPS23 RPS8 RPS16 EIF4B

Column: ccr-21-0344_supplementary_data_supps3.xlsx-Sheet1-Unnamed_30
Caption: Click here for additional data file
Genes (57): RPS8 RPL15 RPS16 RPL10A RPS18 UBA52 RPL7 RPS28 RPL18A RPL38 RPS3A RPL23 RPS15 GSPT2 RPL27 RPS13 RPL30 RPL27A RPL6 RPL37A RPL22 RPL28 RPS14 RPL32 RPS4Y1 RPL11 RPS11 RPS10 RPL29 RPL4 RPL36 RPL12 FAU RPS19 RPL3 RPL39L RPS3 RPLP2 RPL18 RPL36AL RPS21 RPL31 RPL41 RPS6 RPL8 RPS29 RPL10L RPS20 RPS5 RPL17 RPL37 RPL13A RPS25 RPL34 RPS9 RPS15A RPS23

Column: ccr-21-0344_supplementary_data_supps3.xlsx-Sheet1-Unnamed_31
Caption: Click here for additional data file
Genes (64): RPS6 RPS25 RPS5 RPS28 FAU RPL7 RPL32 RPS4X RPL11 RPL37 RPS23 RPL10L RPS16 RPL27A RPS15A RPL14 RPS14 RPL30 RPS17 RPS15 RPS3A RPS19 RPS4Y1 RPL8 RPL29 RPL39L RPL18A RPS8 RPL12 RPS3 EEF2 RPS10 RPS21 RPL17 RPL36AL RPL5 RPL27 RPL4 RPS11 RPL10A RPLP2 EEF1A1 RPL6 RPS29 RPL13A RPL15 RPL34 RPL41 RPS27 RPS13 RPS18 RPL3 RPL23 RPL31 RPS9 RPL36 RPS20 UBA52 RPL22 RPL37A RPSA RPL18 RPL38 RPL28

Column: ccr-21-0344_supplementary_data_supps3.xlsx-Sheet1-Unnamed_32
Caption: Click here for additional data file
Genes (59): RPL38 RPS14 RPL10L RPL37 RPS16 GCN1 RPS18 RPL32 RPS15 RPL37A RPL41 IMPACT RPS6 RPL36 RPS3A RPL36AL RPS11 RPL27 RPS25 FAU RPL31 RPS15A RPL29 RPS20 RPL18 ATF3 RPL11 RPLP2 RPS28 RPS29 RPL13A RPL15 RPS13 RPL7 RPL18A RPS10 RPS8 RPL27A RPS21 RPS23 RPL8 UBA52 RPL12 RPL6 RPL17 RPL28 RPS19 RPS9 RPL39L RPS5 RPL34 RPS4Y1 RPL10A RPL3 RPL23 RPL22 RPS3 RPL4 RPL30

Column: ccr-21-0344_supplementary_data_supps3.xlsx-Sheet1-Unnamed_33
Caption: Click here for additional data file
Genes (63): RPL38 RPL39L RPS4Y1 RPL41 RPL7 RPS29 RPS3A RPS18 RPL18 SARS1 RPS3 RPL11 RPL36 HNMT RPS19 RPS6 MAT1A RPL13A RPS8 RPL6 RPL36AL RPS13 RPL27A UBA52 RPL23 RPL3 RPL15 RPL27 RPS5 RPL30 RPL18A RPS11 INMT RPL8 RPL31 RPL29 QARS1 LARS1 RPS16 RPS28 RPLP2 RPL10A RPL17 RPS9 RPS21 RPL28 RPL37A RPL22 RPS15 FAU SEPSECS RPL12 RPL37 RPS10 RPS14 RPS25 RPL4 RPS23 RPS15A RPL32 RPL10L RPS20 RPL34

Column: ccr-21-0344_supplementary_data_supps3.xlsx-Sheet1-Unnamed_34
Caption: Click here for additional data file
Genes (64): RPL41 RPL34 RPS29 RPS17 RPL10A RPS16 RPS9 RPL18 RPL27 RPL14 RPS6 RPS28 RPS11 RPS3A RPL6 SARS1 RPS27 RPS15 SEPSECS RPL30 RPS20 RPL22 RPL10L RPL11 RPL32 RPS4X RPL5 RPL28 RPS3 RPL4 RPS4Y1 RPS10 RPSA RPS8 RPL8 RPS13 RPS15A RPL18A RPL13A FAU RPS14 RPS5 RPL39L RPL12 RPL29 RPL38 RPL23 RPL36AL RPS23 RPL27A RPS19 RPS18 UBA52 RPL17 RPL37A RPL31 RPS25 RPLP2 RPL7 RPL36 RPL37 RPS21 RPL15 RPL3

Column: ccr-21-0344_supplementary_data_supps3.xlsx-Sheet1-Unnamed_35
Caption: Click here for additional data file
Genes (62): RPL27 RPL29 RPL10A RPL36 RPS4Y1 RPL39L RPS3A RPS3 RPS15A RPL7 RPS11 RPS5 UBA52 RPL22 RPL28 RPL14 RPS20 RPL12 RPL38 RPL17 RPS14 RPL11 RPS23 RPLP2 RPS13 RPS17 RPL10L RPL4 RPL18A RPL5 RPL6 RPL36AL RPS18 RPSA RPL41 RPS27 FAU RPL13A RPS15 RPL15 RPL27A RPL18 RPL37 RPS29 RPS8 RPS10 RPL23 RPL30 RPS28 RPL3 RPL8 RPS6 RPS16 RPL37A RPL32 RPS19 RPL34 RPS9 RPS21 RPS4X RPS25 RPL31

Column: ccr-21-0344_supplementary_data_supps3.xlsx-Sheet1-Unnamed_36
Caption: Click here for additional data file
Genes (52): ATP6V1G1 ATP6V1C1 COX11 CYCS HSD17B10 FXN ECHS1 COX7B NDUFS3 DECR1 NDUFB3 COX5A MRPL11 COX6C ATP6V0C NDUFA5 SUCLG1 NDUFB8 POLR2F GOT2 COX4I1 HADHB LRPPRC RHOT2 COX7A2L NDUFC1 CYC1 NDUFV2 ISCA1 PHB2 RHOT1 POR OPA1 NQO2 UQCRFS1 MRPL35 NDUFS1 ACADM MDH2 NDUFB2 MRPS11 NDUFA9 ATP5ME ATP5MF DLD ATP6V0B SLC25A5 ATP5PO IDH1 SLC25A11 COXFA4 ISCU

Column: ccr-21-0344_supplementary_data_supps3.xlsx-Sheet1-Unnamed_37
Caption: Click here for additional data file
Genes (170): VASN SLIT3 PTPRQ CCDC81 IFI44 MR1 LY96 TBL2 RMDN2 INHBA ADAM12 RPN1 OLFML2A SH3RF2 TMEM45A VAMP5 ZSWIM2 SERPINA3 CDA UCN2 PSG5 CHPF2 GBP1 GCNT4 LIMK1 ENPEP GBP3 APOL3 AGTR1 IL36R PDGFRB JPH2 COPZ2 CLEC2B OVCH2 CPQ CHSY3 BAG2 DIPK1A ARHGDIB PADI4 CASP1 P4HA1 SMPX PLN AP2M1 PI16 CPN2 TYRP1 HSP90B1 PDCD1LG2 PIGK ABCB11 COL5A1 MYLK PRR5L TMEM106A P4HB NBPF10 IL13RA2 RRBP1 COL8A1 DES ACTA2 COL12A1 TAGLN FBLN5 GSDMC FGF1 HSD11B1 ZNF469 OGN SVEP1 PI3 WFDC3 PDIA3 APBB1IP PLOD3 SRGN PCDHGA3 PLSCR4 TPST1 VASP CFB ABCG2 ADGRL4 HCLS1 IL7R TLR4 PSG2 MALRD1 KCNJ15 IGFBP6 DSTN ADGRA2 GPIHBP1 ABI3BP TBC1D3G COPG1 ACSL5 FBN2 JAG1 ASB11 COL14A1 CCDC80 PTPRB FN1 OLFML2B IL1R1 CDH11 IGFBP7 CD109 GLI3 DOCK2 S100A3 ARMS2 IL1B GPNMB P4HA3 HOGA1 ACTC1 ALPK2 MILR1 C20orf141 KYNU HAS2 FMO4 APOL6 IGFN1 GBP2 NEXN OAS2 F2RL2 CALU LGMN C1S ZCCHC24 OXTR NCF2 CCNYL1 SRF SSPN RDH8 HEATR5A ZNF365 LUM STX11 GLIPR1 CASP10 ARL1 CEP295NL PODNL1 SLC4A4 TM9SF1 ECM1 XAF1 ADAMTS15 LIMS2 SLMAP TICAM2 PIP4K2A LIMS4 CT47B1 UGP2 MAGEB3 SEC24D ITGA1 IL6 FAXDC2 SHISA3

Column: ccr-21-0344_supplementary_data_supps3.xlsx-Sheet1-Unnamed_38
Caption: Click here for additional data file
Genes (216): IPCEF1 CCN3 ANGPTL2 RUNX1T1 ADAMTS9 GNG2 MAGEC2 ABCD4 SSX4B PODN EBF1 DCLK3 TP63 INHBE IL17B PAGE1 DOK5 AMTN LRRC66 CD101 SETBP1 PPARGC1A CREB5 KRT75 SNTB1 LAMB4 CMPK2 HAVCR1 CABP4 FIBIN ARHGAP15 ITGA4 PROM1 JAM2 SLCO6A1 VCAM1 GPR37 XCL1 GRIA3 YAP1 MSRB2 NRN1 FRAS1 ACADL GPR20 GSTA2 PRPH PRICKLE2 GPR85 GRIK4 CTAG1A MSC KRT17 STON2 PTN PITX2 SLC9A9 NANOS3 EPHA5 TRIM54 HEY2 CACNA2D3 KCNK2 CSRNP3 PTGS2 GRIK2 CTTNBP2 ZNF208 AK5 PCDHGA1 SRY PAGE2 TMEM270 PCYT1B TRIL ERICH2 MFAP4 TRPA1 FAM13C CYP19A1 PAGE5 FMOD ZBTB20 DCAF4L2 VEGFD AFF2 ARHGEF10L SSTR1 PTGFR COL24A1 CCDC85A STIM1 MAGEA8 EDNRB C4orf54 RNF17 PELI2 SSX1 FHIP1A NAALAD2 TSHR LYPD8 ST6GALNAC5 SRRM4 KATNAL1 PCDHGB1 RFX2 CCDC152 IFT80 TNC RARRES2 PPFIA2 SAMD13 SEMA5B ENPP6 ADAMTS16 TUBA3C PAPPA2 NDP C11orf52 SYTL5 NUPR1 TRIM22 ENPP2 NPAS4 C6orf132 CBY2 TSPAN2 PCDHB3 KIT HNMT FGF21 RIPK3 RANBP3L LNX1 SPTSSB RPE65 HSPB8 GUCY1A1 CTAG1B RXFP1 DAZ1 SPATA18 CCR1 BOC TRPM3 IGFBP5 TMEM100 TRPC6 MGP ADAMTS4 PDE1C TSPAN8 OLFM4 ITGB1BP2 CERKL IBTK FRMPD4 PLPPR4 GREM1 IGSF10 TRIM10 TMEM184B LGR5 LAMP5 PLCL1 AQP1 MAST4 NTF3 GLIPR2 AKR1B10 MYT1L CDH18 MFSD11 LRRC17 FKBP7 PCSK1 KIAA1217 MRTFA FAM180A LRRC63 HACD4 PIK3CG C6orf141 SP5 TSLP DAZ3 LHX8 PRRX1 POU2AF2 RCAN2 THRB RASSF9 MUC13 ST6GAL2 TNIK ZNF358 RSAD2 FAM107A DAZ2 HOPX SNAI2 GALNT5 ZNF521 ELN C8orf48 CATSPERT TSPOAP1 MAGEC1 SMIM43 SELENBP1 PLEKHA6 TMT1A SCN2A BMP1 IGFL1

Column: ccr-21-0344_supplementary_data_supps3.xlsx-Sheet1-Unnamed_39
Caption: Click here for additional data file
Genes (107): TRIM72 TRIM16 SP100 TNFRSF13B TEX19 VCX3B OR51A2 PDK4 VCX3A ERLEC1 OR51S1 TFAP2D OR51E1 DUSP5 ANGPTL8 TMEM156 ABHD12B ATAD3A SERPINA1 UPP1 ABCB1 COLEC11 GCLM HSPB9 CYP4F11 G6PD NLRP3 ADGRD1 PLA2G12B SKAP1 TMC2 AMBP THPO C12orf42 OSGIN1 MLIP NQO1 P2RY6 BHMT2 RBM20 RNASE4 FBXW10B SLC17A9 KLK4 NPC1L1 AKR1C8 GLIS3 GPR157 PAPSS2 ATP6V0A4 TNFRSF4 ITPA OIT3 TGFBI KLK15 ASCL1 ALDOC BSND ANG PEMT NOMO1 CARD10 OR51G2 NAXE CYP3A5 F10 CALCA IL6R CX3CR1 SLC25A47 VCX2 CFAP95 CLPTM1L VWA5A C2 VCX FTL GLMP TNFRSF11B GP2 ZFP42 ST6GALNAC4 CFAP47 FBXW10 SLC22A31 OXGR1 CA5A DAO MARS2 SMIM1 CHRD ETNPPL TNFSF9 SCN7A UMOD AGXT AKR7A3 DGKG TFF1 ACP5 SFXN4 SLC67A1 CD40 C1orf56 SEMA3E OR51D1 TXNRD1

Column: ccr-21-0344_supplementary_data_supps3.xlsx-Sheet1-Unnamed_40
Caption: Click here for additional data file
Genes (77): FUCA2 WWTR1 NEUROD1 ERMP1 ZFP36L1 CSMD3 B3GALNT1 ZNF536 ROBO1 TMSB4X PRDM5 PRSS12 CDIN1 NME3 NCAM2 GADD45B MSANTD4 CYYR1 CNN2 SRPRA FGF2 CDO1 ASPH CSMD1 HOXA11 UNC5C COL19A1 AIM2 PRPS2 FNDC3B ZNF441 CPNE4 PGAM2 GCA LRATD2 RUMY2 MEF2C PRKCA DUSP2 PTPRG PNRC1 DHCR7 NR2F2 CELF2 PTCHD1 COL25A1 EPOR FAM241A CD33 KCNC2 MMP16 SLC4A7 OLFM3 ZNF385D LRRC4C ALCAM BHLHE41 ACSS2 SAMD5 XKR9 FGF12 NRG3 RDX ATXN1 PABPC4L SC5D CAPS2 PRSS23 ADRA2A ASTN2 MARCHF3 FSTL1 ITGB8 SAT1 HMGCR H4C1 PPP1R3B

Column: ccr-21-0344_supplementary_data_supps3.xlsx-Sheet1-Unnamed_41
Caption: Click here for additional data file
Genes (5): LPIN3 CHPF CLDN10 ABCD1 NRG4

Column: ccr-21-0344_supplementary_data_supps3.xlsx-Sheet1-Unnamed_42
Caption: Click here for additional data file
Genes (242): CLHC1 METAP1D TPO CHPF2 GAGE10 POLR2J2 KIRREL3 TMEM47 CLDN7 SPINK2 MMADHC HRC OLIG2 RFPL2 ADAMTS4 FHIT BARHL2 APOBEC3H BTG4 RIPK4 SPOCK3 RABL2A NHSL1 GRIK5 SPINK5 MAGEA4 FSBP PNPLA4 CNPY1 SELE EGR3 C5orf58 TMC1 ZSCAN10 TMEM35A OR10AD1 PJVK MR1 PLVAP P2RY13 OTOF LRG1 GFY HOXD3 BAZ2B MAP2K4 GPR3 GPIHBP1 COL9A1 FOXH1 TLX3 TRIM9 MARVELD3 SLA2 PDE5A HTR2A GAGE12D ABCC2 TRAPPC12 DCLK1 CKM CFAP73 PCARE XKR5 TMEM212 BAIAP2L2 TAMALIN PGBDF CHCHD5 DRC12 NES ZNG1A USP26 SLC25A30 SFT2D3 NPIPA2 CHRNA9 IL21R LRP1B RPL22 C1QTNF7 GAGE1 CHRM3 HOXB4 GSX2 ESPNL TNFSF14 C19orf84 ZNF831 TAFA2 HDC SSTR5 DNAH8 FOLR1 DLX5 TP63 SEPTIN1 RGS5 BCL11A CA14 KLK13 PHYKPL VWA7 FOXP1 CACNB4 TTLL12 NKAIN2 GAGE12J NOXA1 CD52 DQX1 PTH2 SPATC1 LRRC75A PROK1 NDUFS7 GOLGA8M GPM6A FES FBXW4 GAGE13 GAGE2E ROBO3 NUTM2G INHBE STPG3 RUNDC3B PRAM1 MUC3A PGLYRP1 DNAH10 AOC1 CCDC190 KLK8 DHH ZNF774 SOHLH2 EGR4 EIF4E1B FOXD4L1 SEMA3G CIBAR2 TNFRSF10C RNASE1 GLYATL3 MACC1 TLR7 ANGPTL6 CREB3L3 NR5A2 NDNF DBH AMT SLITRK3 CCDC57 AFG1L GAGE12C CAPN14 INHBC ROPN1B CIMAP1B RORB STAB1 POU5F1B HOATZ PRSS57 TRAPPC14 BBLN WNT2 P2RY12 DYNLRB2 GAGE2A DSC1 SEMA6A DOCK8 TBL1Y ZNF648 CTSS SGK2 SLC7A2 HECW1 LINGO2 PTHLH TRIM54 C16orf86 AKAP6 C19orf38 TYROBP GAGE12H COL4A6 HOXD1 ZNF18 YAP1 SYTL1 GAGE12F GNG3 C17orf113 RELN GJC2 DRP2 LRRC53 CCDC33 RPL3 BCL11B ANKRD65 EGFL7 POU2AF1 MUC15 RHOH THSD8 CTSK CXCL13 TNFSF4 RGCC F5 HOXD9 ADAMTSL1 MUC19 PLOD1 KCNK13 DSC2 ATP5ME LGR6 RGS4 LHB SLC5A9 CLRN1 CNTN1 FAM186A CIMIP2B CTAG1A KCNJ6 PAX9 EMILIN1 CLEC11A GRB7 SFN CTAG1B ICAM4 TBC1D8B C1orf54 OVOL2

Column: ccr-21-0344_supplementary_data_supps3.xlsx-Sheet1-Unnamed_43
Caption: Click here for additional data file
Genes (86): RNASE4 DUSP5 SLC22A31 TFF1 TGFBI TNFRSF11B CHRD DAO SFXN4 OR51S1 ASCL1 AKR1C8 AMBP GLMP ALDOC CARD10 CLPTM1L CREB3L1 ADGRD1 FAP OXGR1 CYP3A5 BTBD19 IL6R OIT3 C12orf42 EGF OLFML3 MARS2 SCN7A CX3CR1 PRKG1 UMOD CD40 TNFSF9 GLIS3 SP100 VCX3B TFAP2D ETNPPL TXNRD1 NLRP3 FBXW10B PEMT GCLM DGKG OR51A2 C1orf56 ITPA TFPI CFAP47 TEX19 HSPB9 UPP1 DAB2 ATP6V0A4 F10 TMEM156 AKR7A3 TRIM16 ABCC3 NPC1L1 CFAP95 SYNC NAXE PDK4 NQO1 ANGPTL8 SMIM1 SEMA3E NOMO1 PLA2G12B ST6GALNAC4 GPR157 PAPSS2 SLC17A9 VWA5A SLC67A1 AKR1C3 TBX15 ATAD3A TNFRSF13B OSGIN1 ISLR OR51D1 ZFP42

Column: ccr-21-0344_supplementary_data_supps3.xlsx-Sheet1-Unnamed_44
Caption: Click here for additional data file
Genes (75): FGF2 CDIN1 FUCA2 MEF2C SC5D PTPRG PRKCA XKR9 FGF12 OLFM3 NEUROD1 PPP1R3B AIM2 ADRA2A FNDC3B COL19A1 ZFP36L1 SAMD5 ASPH COL25A1 CYYR1 HMGCR FSTL1 RDX ZNF536 FAM241A ACSS2 PRDM5 GADD45B CNN2 DUSP2 TMSB4X BHLHE41 WWTR1 PABPC4L ITGB8 ATXN1 PNRC1 LRRC4C MMP16 DDR2 CDO1 ZNF441 NRG3 UNC5C RUMY2 HOXA11 MARCHF3 SAT1 PRSS23 CTAG2 ZNF385D CAPS2 GCA LRATD2 CELF2 NR2F2 B3GALNT1 ERMP1 NME3 MSANTD4 ROBO1 EPOR ASTN2 SLC4A7 PGAM2 SRPRA DHCR7 PTCHD1 CPNE4 CSMD3 ALCAM PRPS2 H4C1 KCNC2

Column: ccr-21-0344_supplementary_data_supps3.xlsx-Sheet1-Unnamed_45
Caption: Click here for additional data file
Genes (59): FSD1 GOLGA8A SPIRE2 B4GALNT4 FBXO41 TM7SF2 RAC3 TRAF4 BID NECTIN1 PEX5 GOLGA6L9 FBRSL1 SOX12 ALKBH2 KIAA1549 ACBD7 NPDC1 NDUFA9 TIMM13 FAM117A HOMER1 LRP3 E2F5 KDM6B EPOP GPRIN1 TUSC3 MAPK8IP1 CCDC88C GOLGA8B GNAZ NOP2 DNM1L MIPOL1 PAFAH1B3 ASPNAT MAST1 PTMA ZNF473 GABBR1 ADD2 ARRB2 DIPK1B ADAM22 SIMC1 MZF1 MED12 MANEAL PHKA1 SINHCAF RPS6KA1 HMGA1 DBNDD1 CHD7 LMBR1 C12orf57 ENKD1 PRXL2A

Column: ccr-21-0344_supplementary_data_supps3.xlsx-Sheet1-Unnamed_46
Caption: Click here for additional data file
Genes (34): SLC5A6 PTRHD1 NEO1 FBXO17 RNPEPL1 LDHB RNF130 PTRH2 RPL34 RGS19 NDUFA10 RPL6 KCNC4 CYBA B4GALT6 SLC2A3 PTPRS TMEM54 FAM20C RAB11FIP5 ARRB1 BEND7 YAP1 TST DDX41 PARD6A RPL17 TM7SF3 CCDC180 FAM241B PRKCZ STXBP2 IGF2BP1 LPCAT3

Column: ccr-21-0344_supplementary_data_supps3.xlsx-Sheet1-Unnamed_47
Caption: Click here for additional data file
Genes (147): NREP DEK SH3BP2 CMBL EIF4A2 ZFP30 HAUS6 C18orf54 RNF38 PSIP1 GPM6B RANBP17 CCDC77 HTATSF1 CRMP1 CCAR1 SNAPC3 GNAQ SLBP RAB28 RAB23 TUBA1A RADIL DUSP16 ZNF625 ZBTB14 NUP62 LRRN1 CDK5R1 PBX4 PABIR2 ILF3 NDUFB6 CIC DGKE A1BG PRPF39 CACNA1B AHI1 CD81 CNTLN LRCH3 ZFTA FAM107B ZNF607 UBE2R2 MAGED4B MED19 GTF2I RBMX AMOTL1 AGPAT4 MBD3 CDKL3 IVNS1ABP TULP3 ZBTB47 ZNF793 DLX5 BAZ1B DCAF10 SPSB3 NUP54 MEX3D DIRAS1 USP49 BOD1L1 ZNF660 UBAP2 SRRM3 TMEM81 HECTD2 DHX9 TRRAP TMSB15B HMGB2 SMG9 AUTS2 CCSAP FAM89B RBPJ FAM133B UHRF2 YPEL1 MICU3 GDF11 DHX15 HNRNPH3 KIF24 DLX6 ENO2 GPR137C ADGRL1 GPSM1 C11orf58 EVL HNRNPUL1 HNRNPK DNAJC9 AK3 HAUS3 CDC37L1 PPP3CB ZGLP1 ZNF776 XPO1 UBTF ZNF501 CELSR2 TNPO2 PUM2 ZBTB5 ZNF532 RFX3 GNAS DOT1L ASCL1 SMU1 TOPORS FAM193A XRCC1 RUFY2 VASH1 ZNF554 MAGED4 ZNF43 ZNF565 RTKN2 ATCAY SH3GL2 PTCD3 CCDC107 MPDZ NSD2 ISL1 IRX3 TIGD3 GLB1L2 PRR12 RYBP MOB3A DMTF1 MEGF8 RNF182 DYNLT2B ARK2C GTF2A1

Column: ccr-21-0344_supplementary_data_supps3.xlsx-Sheet1-Unnamed_48
Caption: Click here for additional data file
Genes (100): RAB34 HSBP1 HIF3A NPIPB5 PDE6B PRICKLE3 RBM26 KCNT2 COL5A1 BMS1 NFATC3 GRM4 FAM86B1 JUP NEUROD1 FBXL15 ABHD13 ENO3 ZNF256 SPATS2L FNDC5 REC8 KRT7 HBB ITPRIPL2 RASA3 SLC17A7 LIMD2 DENND1A TM9SF2 PKDCC PODXL ZDHHC14 BRIP1 DLX3 MZT1 GPAM SATB1 TRAF5 SLC2A5 AKAP13 KANK1 LHFPL3 NAXD POM121C KSR1 STXBP4 CDK18 S100A9 TSPAN14 DCHS1 CHCHD3 KIAA0753 RAP1GAP SH2B2 ITPR3 CLN5 RBFOX1 LGALS8 BRCC3 EXTL1 NCOA5 NHS VEZF1 NECAB2 BEX2 HS6ST1 B3GALT1 GINS2 PKP2 DTYMK FCF1 ZNF530 ADAMTS8 ALPL LAMP1 COL27A1 EZH2 CARS2 SRSF6 UGGT2 COQ4 PPP1R9A RTN4RL1 ANKRD65 RGS7 NSUN7 MOK EPB41L3 C1GALT1C1L MCF2L2 RHBDL3 OTULINL TTC23 CENPV CHAMP1 YJEFN3 PRH1 FAM43B TMEM140

Column: ccr-21-0344_supplementary_data_supps3.xlsx-Sheet1-Unnamed_49
Caption: Click here for additional data file
Genes (14): GJC1 KHSRP CENPU PDS5A CBX3 TUBB NAA15 C4orf46 NCAPG HNRNPC PMS1 RFC1 SART3 MSH6

Column: ccr-21-0344_supplementary_data_supps3.xlsx-Sheet1-Unnamed_50
Caption: Click here for additional data file
Genes (167): ZC3H14 OXCT1 MTERF1 APEX1 ACO1 PLEKHG3 CLSPN XRCC3 TENT5B MRPS27 OPTN ILKAP DIMT1 STK11IP H3C14 IPO11 MCCC2 HIF1A HUS1 ZNF814 MTCH2 TRAPPC13 PGAP4 METTL2A ZFYVE21 CHST14 SGMS1 NDC80 ATG14 BRMS1 IFIH1 NEDD1 UTP6 SEPTIN7 FCHSD1 TRIP13 SUPT16H PSMA6 CAPNS1 AAMP VRK1 RUMY3 GNL3 COA8 CNOT9 FADS2 COPS9 C12orf56 ZNF417 UTP18 ATG16L1 PIK3C2A CDC42BPB POP4 ZNF207 TMED8 PSMD12 ZNF780A PPP2R5E ODAD2 FUCA2 SUZ12 XTBD1 COPS8 DNAL1 KIF4A TACC2 CSTF3 RNF25 CFAP300 TMEM216 YAP1 SLC2A10 TRAPPC2B ATG4B BANF1 RBM25 APIP MRPL11 CENPK UQCRFS1 PRTFDC1 MICA XRCC5 SRSF4 MTHFD1 LDHB SYNJ2BP NT5C3A PSMC6 GCA ZNF283 ISOC1 PPWD1 TLE4 MTREX CD83 TTF2 ERCC8 SRP54 PPP2R3C RIOX1 GATC SDHAF1 ESPL1 STAT1 NAAA GPR135 FTSJ3 PCGF5 SCAMP4 GRWD1 PCDHGC3 SGTB PLPP2 KLHL35 TIMELESS ZNF337 SYCP2 WDR89 RAP2A HIPK3 GPR176 CFAP184 SPTSSA HTATIP2 HSPA4 RAB6A MAP4K5 PSMA3 CNN3 ZW10 STRN3 PPIH CKAP5 PSMD1 SIRAL1 DTX3 GINS1 BRMS1L GET3 INTS12 TECPR2 RBBP8 PGF GPN3 NUP155 DYNC1I2 OSBPL9 GPN1 PSMD11 ZDHHC1 TIGAR API5 ABCA1 RPRML WDHD1 DZIP1L G2E3 MFF HDAC4 FASTKD3 TXNDC15 RPL37A KPNB1 SMARCAL1 FAM161B

Column: ccr-21-0344_supplementary_data_supps3.xlsx-Sheet1-Unnamed_51
Caption: Click here for additional data file
Genes (124): PSIP1 IRX3 VASH1 ZNF532 RBPJ UHRF2 DLX6 GPM6B DIRAS1 DLX5 ZNF565 MBD3 RAB28 CCSAP FAM107B CDK5R1 LRRN1 A1BG ZNF607 RNF182 CACNA1B USP49 CCDC107 MEGF8 SH3BP2 MOB3A CRMP1 CELSR2 RADIL PABIR2 RFX3 RBMX PRR12 C11orf58 TMEM81 RTKN2 HECTD2 ZNF554 NDUFB6 TIAM1 GPR137C CD81 ZFP30 EIF4A2 SMG9 MAGED4B RUFY2 ZNF625 AUTS2 UBE2R2 ZGLP1 KIF24 HAUS6 TULP3 ASCL1 SRRM3 DUSP16 UBTF ZBTB14 AGPAT4 SPSB3 XRCC1 GNAS SNAPC3 HNRNPUL1 GLB1L2 MAGED4 GNAQ DHX9 MPDZ MACROH2A2 YPEL1 GPSM1 ZNF43 NSD2 GDF11 DOT1L UBAP2 GTF2A1 DMTF1 ZNF660 CMBL DCAF10 PTCD3 TMSB15B CDKL3 SH3GL2 BAZ1B DEK RAB23 DOC2A AK3 RYBP AMOTL1 HMGB2 CDC37L1 ATCAY ZNF776 HAUS3 ZNF793 TOPORS DGKE CNTLN RANBP17 ARK2C ILF3 ZNF501 FAM133B IVNS1ABP TUBA1A RNF38 MICU3 GTF2I TNPO2 BOD1L1 ISL1 ZBTB5 HTATSF1 SLBP AHI1 PPP3CB FAM193A TRRAP TIGD3

Column: ccr-21-0344_supplementary_data_supps3.xlsx-Sheet1-Unnamed_52
Caption: Click here for additional data file
Genes (97): KCNT2 ZNF256 FAM43B SH2B2 HIF3A PKDCC HS6ST1 PDE6B TTC23 COL27A1 TMEM140 COL5A1 LGALS8 CARS2 JUP NFATC3 KRT7 HSBP1 ABHD13 NAXD EZH2 RASA3 DCHS1 BMS1 SLC2A5 SPATS2L YJEFN3 TSPAN14 KANK1 EXTL1 S100A9 ZDHHC14 NHS AKAP13 UGGT2 ADAMTS8 CENPV NECAB2 TM9SF2 MCF2L2 FNDC5 B3GALT1 KSR1 GRM4 REC8 DLX3 SRSF6 STXBP4 BRIP1 RAP1GAP TRAF5 LIMD2 MOK PKP2 LAMP1 CHAMP1 RTN4RL1 NEUROD1 PODXL SLC17A7 PRICKLE3 FAM86B1 RHBDL3 CLN5 NSUN7 OTULINL ENO3 DENND1A ITPRIPL2 KIAA0753 NPIPB5 EPB41L3 HBB VEZF1 SATB1 GINS2 ANKRD65 PRH1 PPP1R9A FBXL15 BRCC3 COQ4 RAB34 ALPL RBM26 CDK18 GPAM MZT1 BEX2 RBFOX1 C1GALT1C1L RGS7 POM121C LHFPL3 NCOA5 FCF1 ITPR3
